Paper: PMC7519480
Source: Rummagene, which extracts columns of genes from supplementary tables. Genes are given as human symbols even where the study used another organism, and not in the table's order.

Column: 13048_2020_Article_715.nxml--Gene
Caption: gene expression and statistically significant (P < 0.05) were saved and listed in Table **4**  The Person correlation of NCI-60 drug z scores and gene expressionDUSP1ETV4IL6SERPINE1CXCR4NPWRBM47SPP1AQP5CD40FOXQ1
Genes (11): NPW ETV4 CXCR4 AQP5 RBM47 IL6 DUSP1 FOXQ1 SERPINE1 CD40 SPP1

Column: 13048_2020_715_MOESM6_ESM.xls-Table_S1-The_list_of_DEGs
Caption: The DEGs of GSE8**2**  Additional file 6 Table S2
Genes (275): IGDCC4 BEX1 BCL11A GYG2 AQP5 OLR1 TBC1D2 EML6 EMB GREM1 RBM20 KRT5 LGR5 SMIM43 COL5A1 RADX CCDC9B ZBED2 PLAAT4 PCDH17 IDH2 KIF25 LFNG TMTC1 CHST1 SUSD2 ADRA2A IFIT1 TNNC1 PLAT SEMA3B ANPEP CYB5A FREM2 CAV1 PDZK1IP1 TAGLN FERMT1 ZBTB7C SPANXA2 ZFP36L2 AR SERPINE1 NDP ZNF492 KCNS3 ZMAT1 TMEM255A MMP1 ULK4 C4BPB PKP2 MMP7 DUSP4 RFLNB GPX1 SPANXA1 AGMO CTHRC1 HORMAD1 WNT11 LXN SEMA3C TUBB2B ARMCX2 HLA-DMB VGLL1 PDK4 CRISPLD2 C17orf67 LHB PAX6 COL1A2 CHRDL1 CAMK2N1 KBTBD11 NIBAN1 ZNF711 SPZ1 SHISA2 SRPX IGSF11 TGM2 KRT6B NPW DACH1 PHLDB2 SPANXD CALCB RBP4 PCDHB5 CGB1 LIN28B ETV4 TM7SF2 CRIM1 ZFP82 ANG SLC9A2 KRT6A AKR1C3 CFH SPARC SP8 SIRPA RTN1 ETS1 SLC16A10 SPANXC SCUBE2 TRIP6 ADCY7 SCN2A SNCA TMPRSS15 FOXQ1 KHDRBS3 RARRES2 TPM1 FXYD5 RBM47 NR2F1 LPL IFIT2 ANGPTL2 PPARGC1A DOCK10 DCAF12L2 CPM PLEKHO1 LUM PIK3R1 COL11A1 DUSP1 AADAC GFRA1 SGIP1 DDIT4 DPP4 CHSY3 INHBE CDH19 TSPAN2 LPCAT3 EVA1A GSPT2 S100A9 CXCL6 RGS10 PROCR BMP4 ZNF185 NUPR1 BAIAP2L2 ZFPM2 DPP10 NLGN1 CPT1A GPR17 GPD2 PDE9A IFI27 PCK1 DOK5 ABCA13 TMEM98 ARHGAP31 CTNNA2 GABRA2 DIO2 DCAF12L1 PTPRZ1 BCHE SLC7A7 ITGA5 FHL2 GLIPR2 SYNGR3 AMOTL2 ANO5 HS3ST3A1 TSPAN8 FRMD6 SYNGR1 HYAL1 ANKRD33B NRXN3 SLITRK6 ACOT2 CCL2 PITX1 IDO1 TNF SORL1 CD40 TGFBI ID3 SLFN11 CD38 KRT16 SLC35F3 SPP1 CCN1 SSX1 SFRP2 IL6 SOCS2 TRIM6 VCAN MLLT3 SCN3A FST CHAC1 LAMP3 LIF CXCR4 ALDH1A1 PDZK1 EPHA3 HS6ST2 SCNN1A SPRY1 WNT10A EML1 FFAR4 LRRN4 SEC14L2 IL10 TCHH COL4A1 NR3C2 DPYSL3 PMAIP1 APELA GPX8 CAMP ANXA6 SIPA1L2 AFAP1 FAM171A1 EPHX1 PLCB4 SLCO5A1 BEND6 PPARG NUDT11 ANGPTL4 TMEM170B PLAUR PLEKHS1 CARD10 NOTCH2 MGMT CDH6 NRG4 SLC7A5 GAS1 TMEM53 MAGEE1 SGK1 S100A5 CGB8 RNF135 CYBRD1 GPR37 SNCB ECHDC3 SOX11 KCNK5 HSPA2 LRATD2 NELL2 NID2 SST PLAU
